Gene lists read by software from the paper's tables and supplementary files (Rummagene). Names were converted to human gene symbols, whatever the organism studied; row order is not kept.

Genes (5): DRD4, GABRA2, GABRA6, SLC6A2, SLC6A4
Column: v1.xml-Table_1-Gene

Paper: PMC4850114
